Paper: PMC5216923
Source: Rummagene, which extracts columns of genes from supplementary tables. Genes are given as human symbols even where the study used another organism, and not in the table's order.

Column: oncotarget-07-47052.nxml--Gene_Symbol
Caption: We first used the HumanHT-**1**  The “common” genes set altered within KSHV-infected HGF and PDLF cells (vs mock cells)IFI27RSAD2MX1MX2IFIT2ISG15IFIT1IFITM1HERC6IFIT3ISG20IFI6IFI44SAMD9EPSTI1RARRES3IFI35XAF1DDX58SAMD9LSTAT1PARP12DDX60MYPNIL12APSG7COL4A1PSG1PSG2ANO3IL7RNR2C1PSG4GBP2KRTAP1-1VEGFCMT1MKRT34PSME2RCAN2CEMIPATP8B4
Genes (42): MX2, IFIT3, KRTAP1-1, GBP2, PARP12, PSG4, PLAAT4, HERC6, IFI27, VEGFC, DDX60, MT1M, RSAD2, IFITM1, XAF1, MYPN, IL12A, IL7R, ANO3, IFI6, KRT34, ISG20, COL4A1, IFIT2, EPSTI1, RCAN2, NR2C1, ATP8B4, SAMD9L, MX1, PSG1, STAT1, CEMIP, PSME2, IFI44, IFIT1, IFI35, RIGI, PSG7, SAMD9, PSG2, ISG15
